Gene lists read by software from the paper's tables and supplementary files (Rummagene). Names were converted to human gene symbols, whatever the organism studied; row order is not kept.

Genes (2282): PGGT1B, ABR, DCAF1, USP10, AP3M1, CLEC4M, EPYC, UACA, OXSR1, CRNKL1, SLC35B4, C8orf58, UBE2D2, RAB1A, ADAT2, NFATC4, MYO19, VPS53, ADAMDEC1, ALS2, ERCC4, RNF2, HACD4, RBM8A, DDX42, ZFYVE26, ZNF692, GRAMD1A, SAYSD1, LHFPL3, CD300LG, HKDC1, ZFHX4, HSDL1, AXL, GZF1, STIM2, MGAT2, BNIP3L, RIPPLY3, NF2, ACSL3, VXN, GSTT1, ERBB4, RNF141, PAX4, TMEM254, KATNAL2, ANO6, PNPLA6, ZNF138, PMS1, SP1, FCGRT, ARPC5L, FYTTD1, ERCC6, SYT6, BCAN, LBH, SCEL, SLC60A1, DMAC1, COXFA4, VEPH1, SCAPER, FKTN, LCORL, TRIM9, XCL1, WDR36, TAF1, TSG101, AHCTF1, AFAP1L1, FCHO2, EPB41L5, C7orf25, NUP160, RFX1, SLC16A6, TCOF1, CFAP53, HLA-DRB4, TOP2B, CD2, ZC2HC1A, NPR3, PBX3, KBTBD7, ECM2, KLHL15, PTPN22, CCDC9B, CCDC184, EPB41L4B, USP36, ZBTB1, PDZD2, NAT9, TSPAN16, CXCL13, CEP41, CYBB, PKIB, DLG5, ZMYM3, TBC1D8B, FSTL1, MANEA, ZSCAN2, BTBD7, SH3GL3, TATDN1, SERPINA1, GALNT3, PLA2G12A, ARRDC2, SCP2, MTHFD2L, CYP2B6, CCP110, HDLBP, MOSPD1, TSKU, RAB6A, HS6ST3, UNC5CL, MYO5C, TRAF3, A2ML1, PDGFC, RBM20, ARPC1A, MAP6D1, IPO7, NCOA5, ARMCX5, KCTD2, ETV7, ARL8A, CEP164, TM2D2, P2RY14, SOX30, ZSCAN23, MAP3K1, NCK1, SPMIP6, ISY1, EFHD2, SRD5A1, HIPK1, PTCD2, TPCN1, DTL, UMPS, KDELR2, MFN1, ADTRP, FAAP100, ENOX1, LRRC8B, PAK2, CDC14A, ITIH5, PLOD1, MAP3K9, SERPINB11, TAF9B, CUX1, ARFGEF1, RAB33A, TRPC3, SDC4, PTK2, LSM6, ABCC9, RNF167, OCRL, MNAT1, ZSWIM3, NR4A3, GP6, TMEM106B, ZSCAN32, ANXA11, SECTM1, GARIN1B, PTPRJ, FXYD2, PHF21A, FYN, KIF27, RHOQ, DNMBP, CTSC, FOXJ3, FGD6, TPM2, PCID2, NLRC5, IL17RB, TMEM9, ADAM22, NBR1, KIF23, NANS, CASD1, ATG14, ZMYND8, PPP4R1, TM9SF2, ZFP64, ZNF644, ZNF606, TCEAL2, MFSD11, BAMBI, MESD, TCERG1, TDP2, PDLIM5, LNX2, HMG20A, SLC38A6, ZNF662, NCBP2, NXN, TSPAN14, FBXO43, TBC1D17, HTT, MYO15A, ALKBH2, ZDHHC11, HAS2, AIG1, NOD1, KCND2, CXCL6, EDAR, TBC1D12, USP2, AVEN, ACTR2, ADGRF1, ARID4A, CARNMT1, XPNPEP3, FAAH2, SAMD10, PEX26, CHTOP, KLHDC7A, GOLGB1, POLD3, SELENOS, ARFIP1, SLC25A16, EMSY, GNAS, ST7L, NOD2, SALL1, YES1, NUB1, RORB, TMA16, ECHDC2, CD274, RNF111, SOCS7, GLO1, DNAAF19, NECAB3, DLX6, KY, ELF1, SPTLC1, PRAF2, SEMA4C, CLDND1, MTRR, HOXA9, CYRIB, SMARCD1, SLIT1, DMC1, TARBP1, VEGFD, PIBF1, UBE2A, GLIS3, CEP250, INTS4, TMEM97, P3H1, SLC6A8, PPAT, YTHDC2, PBLD, UNK, NPC1, BOLA3, ASTN2, DISC1, SEPTIN8, TOGARAM1, R3HDM2, ATF7IP, KCNT2, HEATR9, SRF, XK, PDK1, KIF16B, CYB561A3, CFAP410, PATL1, PSME3, ISCU, ACOT8, CAMKK2, C18orf54, MSH3, TOB1, ATRNL1, PABIR2, SLC7A9, GALK2, ADGRG6, CTCFL, TMCC1, CADM3, ZFAT, HSPBAP1, FBXL14, PPP2R2B, BRCA1, YBX1, PCSK6, KPNA1, ZFP3, MFSD8, MICAL3, MMACHC, KLHL13, TMEM63B, SMG1, COL1A2, POTEM, SDHD, MED21, GRM7, FAM222B, RREB1, AKAP13, PI16, MAPKAPK2, NELL2, FOXN2, SEPTIN11, GLI3, GART, AK3, HPGD, RB1, DPY19L1, YIPF5, WASF3, FBXO28, GP5, STK38L, ZNF770, APCDD1, CALU, RBFOX1, SSB, YWHAB, VCPIP1, CRISPLD1, SERPINB5, NPL, ANKRD44, VAMP1, TMED10, SLC6A15, RBM18, PRPF39, PHF12, RETREG2, WDR47, TJP2, C5orf15, GATA6, CDKN2AIP, USP54, MAB21L1, NCAPH, FRA10AC1, LUC7L2, KRABD4, BBS9, DNAJC15, DNAJC3, ZNF24, UBLCP1, INO80C, BRPF3, SYNE1, SGIP1, RPL15, CPNE8, BCAP29, DEDD, GTPBP4, RFC5, SMC2, LCA5, SLC38A2, ATP2C1, GNPTAB, ARMC8, INSIG2, ZNF800, TMOD3, PPP4R3A, MIA3, GPD2, CA1, MCFD2, ATP1B3, LRRC8E, SLC25A15, SAP30L, POLE3, CDK5RAP2, KLHL28, APC, DBF4B, LIMK1, RNASE7, ATMIN, VSIG4, MAZ, SLC44A2, TOMM40L, ANKRD36B, FBXL7, RASEF, CFAP43, DDB1, H2AJ, APOBEC4, EFHD1, KIAA1191, LAIR2, ELFN1, NRAS, MIER2, PRSS16, ZNF674, RELA, PTGFR, SCYL2, CCNG1, GLMN, FAM168B, CALHM1, UBE2D3, FBXO42, RAB11FIP5, ZHX2, IGF2BP2, EGR3, EED, FAM76B, SLC26A1, CHAMP1, STX6, LETM2, IRX2, POU6F1, TM4SF1, PAPOLG, CASC3, ZNF875, TUBB2B, TRIM46, FNDC4, TESMIN, RIPK3, CTNNA3, PRRG1, RIMS1, MOG, DUSP6, LTBP1, ZSWIM6, RBX1, UHRF1, SEC24A, TRPA1, ACSS2, CMPK2, MARVELD3, AGBL3, SGO2, WAPL, GCH1, ZNF423, ZFYVE16, CASP1, DDX19A, OSBPL3, APOLD1, GRIN2A, AP4B1, CISD2, DDX31, ICA1L, CXCL10, ACTB, GPALPP1, ZBTB16, INO80, ARHGAP5, RORA, SLC39A11, FZD4, PLAG1, RYK, PCIF1, DPY19L4, GPR137B, ZSCAN30, BLTP3A, ATP6V0E2, MCM6, PDE6D, MFAP3L, OSBPL10, STK35, TNRC6A, OCIAD1, COL5A2, PRKD3, MMEL1, DAZAP1, ERGIC1, COMMD7, RUFY3, CLN5, PHKA2, GPN3, ZFYVE9, UBE3C, CNTLN, ADGRL2, NT5C1B, PRDM6, MAPK1, UVRAG, FHIT, GABBR2, CCNP, UBASH3B, AGMAT, SPHKAP, MRPL48, RUNDC3B, RALGPS2, ZNF654, FAM217B, RPS15A, ZBTB42, RBPMS, CCND3, LRRC57, CTSK, FNTA, ZNF557, VDAC3, PTP4A2, TNFAIP2, MYNN, CHRNB4, DPYS, IL22RA1, NCALD, CD79A, THEM4, RAD51, CLUL1, PIK3C2B, TRIM66, ACD, CDKN3, CDIN1, HECTD2, ACADL, PPP1R2, CR1, CSTB, TMEM184C, ZMYM4, RPAIN, GPM6A, EIF4B, WIPI2, SLC16A14, TMED9, KHDC4, TMEM182, SEZ6L2, ANAPC5, MARF1, NTRK2, MORC2, MMP19, CITED2, RXFP1, CTSB, UBE2F, AP1S3, TMEM68, TMEM14A, MIER1, CNTN4, LANCL2, SORBS1, BDKRB1, ZBBX, STRN3, ZNF704, KLK7, IKBKG, RAB21, RTP1, SBF2, BCR, ITSN1, ADCY9, TACR1, SCAMP5, UBE2R2, FLOT2, PRDX2, HGH1, ADAM18, TUT4, GRP, PHTF2, ITGA9, RBM24, BASP1, PHF20, ARHGAP21, GREM2, TAF4B, SUMO2, ZBTB11, LTAP1, RBMS3, ARHGEF39, SETBP1, GALNT5, PKP4, WAC, SCARF1, ZNF471, ITGBL1, CNN3, EPB41L4A, ACTN4, INIP, SIRT1, EBF4, SPTLC3, PGS1, EXOSC2, EPHA4, ZDHHC16, GIMAP8, LEMD3, FBXO22, NET1, ANO4, MBD2, KLF10, CFAP70, PLEKHH2, GABRB2, CD7, HELLS, ANO1, TULP3, HOXB5, NLRP3, ZNF211, CHD7, SALL2, NUFIP1, COLEC12, ZNF503, EPHB1, CD86, SH3BP4, MORN2, NIN, THSD7B, NOL8, PAAF1, TENT4B, SZRD1, ABHD4, SACM1L, SHPRH, CRACD, BCL6B, NLGN2, CKAP4, AMOT, GGH, RGMB, DAPL1, SLC35D4, CDC14B, PLA2R1, ZNF385A, GNA12, SVEP1, SOX21, SH3KBP1, PHACTR1, KLHL6, RELN, GJC1, ATPSCKMT, ADAM11, LYPLA1, WIPF2, TPCN2, HNRNPA1, CPS1, KCNMA1, CORO2A, DOK3, ZFP90, CDK10, FOXP2, MAPKAP1, TAPBP, PTCH1, BCCIP, TMEM268, VPS37A, SYT1, NAV1, RCC2, GRIA3, SZT2, ARSD, MMAA, SNRPN, SPICE1, ACSL4, GKAP1, GALNT14, ENO3, CLCC1, RNF213, RAPGEF4, NQO1, DPYSL3, ST3GAL5, CENPI, GPRASP3, PDE4D, ATP5IF1, TMEM168, ATP6V1G1, CXCL11, TMTC1, KLHL20, EIF1B, GABRA2, HMGN4, GOLGA8A, ZNF689, GTPBP8, CD96, ZNF792, EIF4E, TNPO2, VEZT, PCDH9, VPS45, NIPBL, PHACTR4, MPI, USP47, KDSR, KIF5B, GFER, AHCYL2, SPAM1, MYRIP, PEAK1, ZNF207, RNF128, KIAA1143, EIF2S3, GREM1, AGGF1, MTRFR, CCNT2, ZNF514, OXR1, TMEM131, ZNF106, BMP2K, TGFA, SCUBE2, PRR5, SEC22B, DHDDS, PYGO2, SDCCAG8, BBOF1, PGRMC1, TBC1D2B, DUSP3, METTL3, ZMYM2, CPED1, MAP3K2, SMC6, GALNT17, TOR1A, ASPH, XPO7, MARCHF8, SUFU, CTNND2, ADGRA2, DKK3, ZNF641, YOD1, PICALM, SAV1, RFFL, FADS3, GK, CASP9, DHRS7B, TSPAN2, AUH, APOBEC3B, TUBB6, KGD4, TUBE1, MPLKIP, CLEC7A, DLAT, FAM124A, SC5D, CCDC66, PIK3R3, ZDHHC9, DMRT2, SELENOW, ATP11A, CTDSPL, FAN1, MXRA5, ENOSF1, FRMD4B, TAGAP, RRAS2, MAN1B1, TCF12, NR2C1, TFEC, FRS2, CFAP157, ABHD18, ENSA, GFM1, CABP4, TRO, HNRNPD, DDIAS, GIMAP5, PXYLP1, PAN2, MASTL, TRIP6, TIRAP, CENPU, NIP7, METTL5, ITCH, SCTR, NAXD, KANSL3, PHC3, ZNF365, TIMM50, PDSS2, MTF2, DSEL, ZCCHC8, MYLK, FAM120A, C11orf24, NCBP3, TIMM23, FHOD3, APLP2, MAX, CARF, TRAF5, LMNB1, ID4, PLEKHA5, YWHAG, ESRRG, PTPRD, SMAP1, ZNF451, ASTN1, MYH10, BTN2A2, UBE2J2, VGLL4, ASXL2, ATP6V1D, SPMIP4, RPL7L1, SH3BGR, BMAL1, WDR73, LYST, BLZF1, ATP7B, ITPA, FMN2, NID1, MFHAS1, SREBF2, CIPC, CNOT8, SIRPB1, HOXB3, STX17, DLC1, ICE2, ARCN1, FXR1, DOCK11, CYP3A5, HIP1R, SPAG9, CXCL12, SLC17A6, TRIR, TRAM1L1, NBPF8, PPP1R15B, CSDE1, INTS13, LSM12, PTPRB, MAPK8, CLIC4, TCTN3, PCMT1, B3GLCT, BMP8B, BBS1, FBXL2, CAMSAP1, RAD51C, ATXN7, EDEM1, KL, KCNA6, HEATR3, AKAP11, MS4A7, TC2N, ALDH18A1, DAPK3, QDPR, SNX6, QRSL1, TMLHE, RWDD3, DNAJB6, CHL1, PDXDC1, SERTAD3, FAM135A, ZKSCAN7, SLC30A8, SLC9C2, BACE1, YPEL5, TBC1D14, HK2, ELP4, CERT1, ZNF85, DPP10, MAN1A1, GABRP, TDRKH, RIC8B, SETDB1, SLC24A1, RAB2B, SERPINB3, FANCD2, SNRPD1, HIBADH, TRPC1, ADAM9, MAGEB4, S100A14, RIMS2, SRSF5, ATF3, CYP3A43, BNIP1, SYNPO2, CYP46A1, GGNBP2, TRIM33, ARID4B, TRIM3, PARP1, DENND5B, ARF4, C8orf74, SATB2, ZNF609, HSPA5, IKBKE, CREB1, SLC7A2, TRIB2, GCNT1, GPR55, CX3CR1, CYTH3, ITGA4, ABHD5, PCED1B, SCNN1A, ESR1, SLC30A6, ALG6, ZNF317, MLH3, TMEM248, ATF7, SH3GLB1, C14orf119, PA2G4, SERP1, ARL8B, CFAP44, PPP2R5E, RNF182, UCHL5, PHAF1, PRMT2, APH1B, BAALC, COL6A2, METTL6, PEX19, B3GNT9, SPIRE1, NDFIP2, CD2BP2, BCL11A, ZEB2, HS2ST1, SGK1, BTLA, PPP1R11, CAMK2D, HMGA2, TAF4, HNRNPLL, ZMYND12, BSDC1, ZDHHC17, ARHGAP6, STEAP2, RUVBL2, TSHZ3, FLAD1, CCDC125, NAT16, BEX4, DSTN, FAM135B, KRT80, BUB1, B2M, MAPK9, CARMIL1, INPP5B, ZDHHC7, JADE3, ALDH9A1, CAGE1, EHHADH, MARCKSL1, F9, RNF20, CAMTA1, GSTM5, AIDA, CD99L2, PRPF38B, NXF1, DHX35, RAB5B, PPP2R1B, SLC35B3, TAF12, NLGN1, SHANK2, ATRX, OAS3, KNSTRN, STS, MICALL1, RNF144A, TGFB2, ARID2, DDIT4, CTSS, CNKSR3, EMCN, MFAP5, TFRC, CMYA5, FOXN3, SLC34A2, TPP1, PNMA2, AP4E1, RABL6, NXT2, EIF4G2, CAPN10, QTRT2, ARHGEF12, ZFP36L1, ZNF281, BNC2, WEE1, SCAF4, MLLT11, DAD1, SDC3, ARMC10, GTF3C2, PTPRA, SGCE, AMMECR1, OSBPL5, ALB, JTB, ARHGEF7, MAGI1, PIN4, ST7, SRP19, TRMT13, LRRK2, GID8, DYNC2I1, GLCCI1, CHCHD3, TXLNB, INTS12, TLNRD1, ACTR1B, CYB5A, SEL1L, MATCAP2, HNRNPH2, CCNA1, CEPT1, UBE2Q1, INF2, RPS6KA3, OAS2, KIAA0319L, VAMP8, LHX9, PCM1, ALG5, TRAM1, VWA8, RSU1, CD69, EXOSC1, POLE4, ABHD13, VBP1, HSD17B12, UBAP2L, WASF2, YPEL2, COMMD1, CNOT1, TP53RK, INSIG1, RBM3, IPO11, TMEM87A, NAB1, AVPI1, FAM53C, H2AZ2, ITGB8, SLC13A4, PATZ1, DIPK1B, RNPC3, ARMCX4, TOLLIP, RCBTB2, PPIL6, WDR44, SPEF2, G3BP1, RACK1, ALG9, IDS, GSDMB, GCSAM, SUCO, FLRT2, RBSN, SYS1, PRKRIP1, PLP2, UBXN2B, CTBP2, TMA7, IFT172, TAFA1, GPATCH8, SPG7, STK38, ALCAM, CDC42EP4, VPS4A, WASHC5, PTBP3, LRRN4, EIF5A2, ACBD6, DEPDC1, LRRC1, RUBCN, ARHGAP19, VPS26A, RGS7, GBF1, EMX2, NAPA, RANBP10, AGBL2, ETV1, NUMBL, VPS26B, GOLGA1, OGN, ZNF333, NOTCH2, SMUG1, CA10, SUPT20H, SGMS1, CBS, MYO9A, RSBN1, C15orf40, ZNF658, TPST1, MIPOL1, FCAR, ZNF626, AKIRIN2, RABGAP1, OLAH, TCAF2, PPDPFL, HHIP, OSBPL7, ZNF212, CTAGE1, ZBTB5, UTRN, DNAJA4, PHF1, RERE, ADAMTS17, STAG1, ELOVL4, ILF2, RASL10B, ZMYM1, SNCA, GSPT1, CD47, GLS, TIMM8A, PPFIA1, PNPT1, LSM1, CAMKMT, ZNF329, PARD6B, PITPNA, ANKAR, SLC4A4, RRAGA, IKZF5, LDHA, EHBP1, EPS15, TMEM143, GPHN, DPY19L3, KALRN, KMT5A, WDR82, INTS2, ZNF148, REG3G, CKS2, ATP2B2, UNC45B, PHF20L1, VDAC1, RGS14, PRKAR2A, KIAA1549L, SRSF4, CEP78, ABCA6, PLAAT5, RUSC1, RIPOR1, HOXB9, RAG1, PPT1, ATAD2, TANC1, EIF4H, MACROD2, DIS3L2, ABHD1, ZBTB4, DDIT4L, SP3, MMUT, FAM184A, DOP1A, MERTK, SLAIN2, ZNF706, SASS6, COX4I1, PLCB1, SMPX, HCFC2, GID4, SLC39A3, CPA4, SLC4A7, STXBP5, EIF2AK1, ENTPD5, PPME1, RAB5IF, WDR72, EPHA3, AFTPH, PIAS3, ARF5, AHCY, ELOVL7, MEOX2, TCF4, NEDD4, DNAH3, HAT1, ISG20, MTMR1, CUL5, ATP9B, ILF3, OAZ2, CAPZA1, KLF4, STIMATE, OTOR, DACH1, RP9, PSMA2, SMARCA4, SERAC1, FZD5, DENND3, TLR4, PIGY, BICRA, SMG9, ACADM, TMEM237, RBM41, DNPEP, PRRC1, SMDT1, CHD9, GMCL1, BCKDHA, GOLGA5, EDA, CD244, IL12RB2, MAEA, HEXA, HDAC8, CCL16, C2orf69, AMFR, TSPYL4, C9orf72, ITFG2, SNAI2, PYM1, NANP, PIK3AP1, FOXRED2, PPIF, MTMR11, RIMOC1, EGLN1, FNBP1L, IL16, CHAC1, GEN1, MRAP2, SULT1C4, RPGR, XRCC4, SLC38A4, RNF181, AGPS, SDE2, PLS3, PPIG, SPATA6, ZNF185, MIS12, RNF145, ZRANB2, GINS1, UHRF2, BAZ1A, CMTM5, MAOA, RPL28, ARPC2, FNIP2, TMEM181, MRPL37, CCM2, SEMA6D, NCAPG2, ARHGAP28, GATA5, PRXL2A, NISCH, KRT37, INTS6L, PSEN1, HP1BP3, MEGF9, TSLIG3B, KCTD9, SLC5A1, C11orf68, QSOX1, TMEM43, ING3, ACTMAP, MAGEH1, LRRC59, ZBTB18, ADGRG7, MTFR1L, APC2, LIAS, NEK1, LETM1, RNF214, CASP8, RNF183, CAV1, TRIM23, ZNF367, USP40, TSPOAP1, TGS1, TTLL5, INTU, CLIP1, SCUBE3, GPBP1, TNRC18, FOXJ2, AP1M1, ZC3H13, ITM2B, SPRR1A, NUDT12, GALNT7, EEF1AKMT3, LRRIQ3, PSMD9, ZKSCAN2, ENTPD7, PDE4A, SNX33, GALNT16, SIN3A, SRRM1, GDAP2, CIAO2A, SACK1A, RPL22, THAP10, ERCC6L2, FER1L5, RAF1, CLTC, HPCAL4, CLASP2, NUDCD3, EGLN3, PDHA1, TMEM167B, WIZ, CCDC126, NAPG, PCDHB15, MYL4, RBM4, ADAM21, PXN, NFASC, UBE2N, AKAP10, MRPL10, ABCB8, TENT2, ZFP1, SMAD6, NRP1, WDTC1, LEPROTL1, STX3, ITPKB, FCGR3B, ERFE, CFAP47, STOX2, EDN1, TMEM74, TYW1, NTNG1, CMTM6, SRGAP2, EOLA1, NPAT, KIF1C, ARF3, RPS7, CTTNBP2NL, HNRNPC, TFPI, SLC22A14, RECK, TBC1D22B, BAP1, CHEK1, ANGPT2, NMNAT2, EPM2AIP1, DNAJB4, SNF8, ZFP62, EXOSC10, POLI, EHD1, LANCL1, CDK5R1, MGA, FAM120C, YTHDC1, COX5A, HMCES, PLLP, ASTE1, TAF8, SAMD9L, ZNF395, WDCP, NOS1, BICDL2, UBE2D4, ANGPTL1, DTNA, CYP24A1, SYT13, PGAM1, KAT7, THNSL2, STEAP3, USP45, SUMF1, RAPGEF2, ABCB9, LRG1, MVB12B, TMEM9B, PCDH11Y, TMEM69, GARIN5A, PLCH1, VASH2, PBX1, SLC16A7, C5orf22, LIMD1, RFX2, HCN1, E2F5, EARS2, SMC1A, PNPLA8, DRC2, GLI2, PIK3CD, RBM23, TRIM52, GSE1, PINX1, PROCR, ALDH1B1, ZNF512, IRF2BPL, MMRN1, SLC25A14, RASSF2, SPATA2, NAALADL1, TAF15, ABCC1, GIMAP6, MPL, SMARCA1, GMPPA, PRKACB, ENTPD4, IRAK4, ARNT, ADAMTS13, PAPOLA, STX11, NGLY1, RANBP6, SPOCK3, MORF4L2, MAP1LC3B, FGF13, ASB7, CCDC146, PTGDS, LMBRD1, SEPTIN10, SYNJ2, YWHAZ, NPC2, ZFP36, C19orf44, SNX30, NBPF1, ZNF331, RBMX, SLAMF8, UBE2G1, EMC4, DPYSL2, TTC39A, ZNF462, KBTBD2, HERC3, UBE2B, PSKH1, CHMP7, RPS6KB1, CFAP263, ABCC4, SLC25A53, SLC30A4, TFDP1, CLDN10, RFX7, DNAJC24, EPB41L3, C1GALT1, SOX13, UBE4B, FUT1, LY9, PRKCB, TTLL11, PFN2, RANBP2, AARSD1, C1orf198, MGST2, PIGK, GTF2A2, ZFAND4, VPS16, SLC25A19, WBP2NL, ZFX, RASSF1, FGD2, MTFR1, TRMT10C, LCA5L, GTF2E2, IRS2, STON1, OSBPL11, ADD2, BNC1, MOB1B, OPCML, TTLL4, HHAT, HEBP1, AGTR1, ZNF81, KIAA1328, FIZ1, PTPN13, FBN1, SNAPC3, COL2A1, ANKRD34C, SNX17, GCNT2, PIM1, ECPAS, TFCP2, APOBEC3A, HEATR5B, CAMK1G, BMS1, ALDH1A3, KMT2C, PAN3, KRABD5, PRP4K, MYO3B, ZBTB7C, DYNC2H1, TTC23, TMTC2, NPM1, ATG4A, RETSAT, FOXP1, G3BP2, PRG4, CSMD1, ACBD3, ABCC5, RBPJ, DNMT3A, MED13L, LARGE1, CTNND1, NCOA1, B3GALNT2, CCSAP, MFF, PCGF5, BLTP1, C1orf116, NREP, PEX3, NRG1, PPM1D, TMED2, NAF1, TET1, KCNJ2, IDUA, POLR2F, HBP1, MIEF1, ZC3H4, DHODH, ZNF575, ACADSB, USP9X, CSMD3, KMT2E, DYNLT3, JADE2, VANGL2, EGFR, THAP6, TRIM27, ACTC1, GIGYF2, PNISR, ABCG4, DIPK2B, PSRC1, MAP2, ABCG1, WFDC8, MNDA, UBQLN4, DNAJC12, COX11, FAM114A2, SRSF3, GOLT1B, SATB1, ATOSA, WDR33, WIPF1, CDADC1, TOX, WDR5, MGAT4A, RABL3, CYP4A11, PLEKHA1, TPI1, ERICH1, ELMO2, ITPR2, CMTM8, GATM, UGT3A1, FKBP7, PSPC1, L3MBTL1, ZSCAN29, PANK3, ABCA13, RTL9, TRMT44, SQSTM1, RAB32, RAB3GAP2, IFNA7, RAPH1, DCAKD, DCK, HBS1L, MED31, JADE1, MKNK1, WDFY1, F5, EDRF1, CDH22, TBC1D10B, CACNA1C, CRLS1, TMEM128, AMZ1, AMBRA1, RPP14, SOX7, FGGY, U2SURP, TTBK2, DAZAP2, AGPAT5, PSMB4, CYP1A2, NLK, CHERP, PWWP3B, NDUFA6, SLC35A5, SLC47A1, ANKRD37, BOC, RNF207, NBL1, LPP, FKBP5, HYLS1, UBR1, LAX1, LINGO1, RHOT1, PIP4K2C, INO80E, NUMA1, CCNDBP1, IQGAP3, SKP1, LMBR1L, PPRC1, MYCN, PRPS1, ARL5B, ASXL1, ARL6IP1, PRDM4, TRIM10, THAP2, SPTY2D1, ZNRF2, JCHAIN, HLA-G, C6orf62, SLC2A10, FBXO8, TNFAIP1, CGGBP1, ITPKC, MCOLN3, ITGAL, BCLAF1, TNNI3K, PARP11, ARSB, PTPRE, SSX2IP, BAZ2B, RPGRIP1L, LDLR, SCARB2, VPS54, ZNF362, IDE, COLEC11, BLOC1S4, TBCD, GPAM, FAM204A, HADHA, FAM110B, AUTS2, ANKRD12, PIGH, LIN7C, PDE4C, CDKL3, RPS6KA6, DTYMK, TBC1D31, DUSP19, LMNA, ZNF718, DUSP18, BRI3, GOSR1, PARP14, TDRP, NF1, MCM5, MACF1, OGT, LMX1A, OXTR, NSMAF, TMED3, DDX49, TCF7, MAPDA, RSPH10B2, ACVRL1, MARCHF5, ELP1, GGT7, ANKRD28, EPHB2, P3H2, SLC22A23, RPA1, DYRK1A, SEMA4D, DET1, KCNRG, RELB, TGIF1, NIBAN1, NUP214, VPS8, AXDND1, MRRF, CCT4, SLC35G1, TSEN15, APP, SUZ12, STK32A, ARHGAP1, DDX10, SEMA6A, RASSF8, ZNF273, ITGB3, EHF, CCN4, DOCK8, SUSD6, SCN11A, CAND1, MELTF, MED23, FMN1, CACNA2D4, PUM2, TMEM200A, PCYT1B, RAB10, ENO2, CKLF, KAT6A, CDH8, CCDC43, SMG7, RAB11FIP4, GPC6, IGF1R, DNMT3B, CCL7, CNPY3, BCL2L12, KCNH7, BICD2, ZNF286A, PPM1K, ZC3H8, MAGI2, UBE2E3, CAPN2, TPGS2, BRWD1, ARIH1, TBC1D22A, CLHC1, ACRV1, SPOCK1, FAM107A, SLC60A2, PRKAG2, LRR1, GRIN2C, BCL2L10, DMTF1, EEF2K, SLC35F2, SMARCA5, ADAMTS18, PRNP, ACTR1A, PDCL, KMO, C3orf38, CYFIP2, SLC11A1, LAMP2, EVI2B, PRKAB2, DPH2, CNPPD1, RCOR3, SORT1, GJA5, DOCK5, PKP2, RSAD1, C1orf216, STAU2, CNOT6, BAAT, VCF2, VPS37C, TXNRD1, ASXL3, CLIC5, NUP153, ZBTB22, WDR45, ATP2B4, CLCA2, ST6GALNAC3, PSMG2, TAGLN2, QSOX2, SDHC, PAX8, PHYHIPL, SULT1E1, PTPN3, EIF2AK4, HLTF, HADHB, MIF4GD, DNHD1, PURB, TM9SF3, MAFG, COA5, SUSD1, HNRNPA0, FBXO3, RPS24, KIAA0825, NUCKS1, HNRNPM, SYNCRIP, STAP1, PAK1, HMGB3, UBXN7, SOX6, FABP3, MYO1D, VKORC1L1, NRDE2, GPC5, STX16, CNNM4, CHMP4A, SOCS2, SRGAP3, MAEL, CSNK1G1, TRDN, L1CAM, PLA1A, PSME4, BLOC1S6, VAV3, OPA3, SLC25A26, RAB33B, SETDB2, PAIP2, ERLIN2, KIF1B, RNASEH2B, KLHL5, KCNS2, HELB, CTDSPL2, ZNF214, RDH11, ZNF496, RNF38, TSPYL1, GINS3, TMC8, NAAA, ZNF589, PTPRZ1, EWSR1, ITK, SLC2A13, TCAIM, RASGEF1A, IDH3A, SMNDC1, JPH1, ACYP1, SP4, IGSF3, SLC71A2, F3, LIN9, WNT2, DVL2, ALKAL2, ZBTB38, ATP10B, UGT8, SLC6A12, UBE2J1, SEC31A, PDE4B, CBX7, CAPRIN2, HERPUD2, BTD, CHMP2B, CDC16, ZNF275, ZNF75A, CXCL2, R3HDM1, TOP1, COL13A1, CAPS2, SCN4B, TRIM58, RBMS1, POMT1, ZC2HC1C, STXBP2, ANK2, BMF, RBM19, SPRING1, HIP1, ZNF541, S100A7A, RTCA, AHNAK, UHMK1, NTS, HDAC9, WIF1, MAP10, TNRC6C, ZDHHC21, PAFAH1B2, ROBO3, BCO2, MAFF, OLFML1, SPPL2A, GABBR1, TMBIM4, IRS1, MTERF1, CHSY3, TLR3, THEMIS2, RLIG1, GAB1, SLC37A3, YAE1, SMS, RNF114, RGS7BP, BTBD8, RIMBP2, CYLD, CDK9
Column: pone.0022508.s007.xls-Tissue_7A-miR-7tgts_M
Caption: were inversely correlated (IC) with the observed changes in miRNA levels (Tables 2 & **S3**)  IC, PC and NC targets of miRNAs in tissue samples. Target predictions from miRanda (M), TargetScan (TS) and PicTar (PT) programs were downloaded (see methods for details) for each of the 12 annotated miRNAs. miRNA targets that were differentially expressed between CEPI and OSE based on t-test p<0.005 and fold change of at least 2 were classified as being IC or PC with their regulating miRNAs (while target genes that do not meet the above criteria are classified as NC). The IC targets are shown in green, PC targets are shown in red, and blue represents NC targets. Targets with “Absent” calls in all samples have been removed. For miR-93*, TargetScan custom (TScustom) (http://www.targetscan.org/vert_50/seedmatch.html) was used to generate TargetScan predictions. For hsa-miR-429 and hsa-miR-93* there were no PicTar predictions and thus targets of these miRNAs were excluded for analysis when calculating intersections.(XLS)  Click here for additional data file

Genes (267): COXFA4, PPIL6, WIPF2, SLC4A4, EGR3, FLRT2, SPATA2, FAM110B, SCN2B, PPP4R1, PTGFRN, COL1A2, SORT1, RBMS3, WDR82, SACK1A, ZC3H4, ICA1L, SMG1, KLF12, COX11, CALU, DPYSL2, IGF1R, UBLCP1, ARID4A, U2SURP, NXT2, RCC2, PARP1, SATB1, LEMD3, TDRP, RPS6KB1, CDC14B, CAMK2D, ANKFY1, UBQLN4, BACE1, VPS26A, MIS12, UHRF1, SP1, PURB, HELLS, STK11, SNCA, C5orf22, BRCA1, FBXW2, CRYBG3, HPCAL4, CHSY3, PIGH, MECP2, HDLBP, ATXN1, SRSF1, ARID2, TCF12, PKP2, RRAS2, KLF4, CNN3, FXR1, BASP1, RAB11FIP4, FBXL7, PDXDC1, RNF144A, TMED9, JADE1, SLC5A3, DDIT4, MAP3K9, CNOT8, PTAR1, KDM7A, PHF21A, WWP1, ZNF212, MBD2, MOB1B, GINS3, RELB, CGGBP1, ABI2, TFRC, PHAF1, ADCY9, ASXL1, UBE2D3, SUSD6, BRD3, G3BP2, LARP4, PCMT1, KPNA1, CTSB, FBXL16, KCNJ2, UBE2G1, LRRC1, RGS7BP, KLHL28, PAPPA, ITGA9, GLI3, FOXN3, ANKRD12, ESRRG, BRWD1, HCN1, BLOC1S4, GATA6, GJC1, NLGN2, CTDSP2, RBFOX1, POLE4, MARF1, SEMA4C, PATL1, PBX3, PFN2, PRMT2, NIPAL3, ZNF148, CNP, HIPK2, ABCC1, ATP2B2, OGT, LTN1, SLC16A7, SMG6, SLC30A4, SLC12A2, PHACTR4, KBTBD2, OSBPL11, STAU2, CCL16, KIF16B, BCR, STRN3, SERAC1, EGFR, CNNM4, KPNA6, CCT4, SHANK2, MAPKAP1, C1orf21, GATAD2B, HYCC2, SKP1, GSE1, SPOPL, FAM107B, ZBTB44, KDM6B, SMC1A, PHC3, GRP, SGK1, USF3, UHMK1, LRRC59, TRIM33, HIP1, CCNP, FAM53C, BICRA, VCL, RNF141, RNF20, IPO11, NDFIP2, FAM168B, CPEB2, OXR1, HERPUD2, QTRT2, SLC38A2, PDE4D, NREP, FBXL14, RAB11FIP5, ZBTB1, MEGF9, PLXNA1, CHAMP1, LYSMD3, CKAP4, POGK, COL2A1, MKNK1, WAPL, BEND3, EHD1, TENT5C, ADGRL2, VDAC1, PAN2, KDM3B, PIK3R3, TCF4, SLC38A4, TRMT13, EXTL3, RIMKLA, AGO1, IRS2, PLP2, STIMATE, IDS, GGT7, ARL4C, MAFG, ZNF395, PDE4A, CUL5, ITPKC, ZMIZ1, RREB1, RAF1, TNRC6A, WASF3, WDR47, AMBRA1, EXOSC2, ZBTB38, ATRN, PDE4B, KMT5A, PSME3, SPTY2D1, IRS1, DACH1, SH3GLB1, TRIM67, RSBN1, CCSER2, ADGRA2, ZNF609, XIAP, PITPNA, SLC25A15, ATG4A, PCGF5, SRGAP2, TNRC6B, ZSCAN29, CCDC43, CNPPD1, ADAM11, JMY, SMARCD1, RB1, PIK3CD, OSBPL5, NFIB, SERP1, CLASP2, FNDC4, NR4A3
Column: pone.0022508.s007.xls-Tissue_7A-miR-7tgts_TS

Paper: PMC3141058 (part 1 of 8)
